Source: Rummagene, which extracts columns of genes from supplementary tables. Genes are given as human symbols even where the study used another organism, and not in the table's order.

Genes (206): ADGRF1 ADGRG1 ADH1B ADRB1 AKR1B10 AKR7A3 ALDH3B2 ANO5 APOBEC2 AQP4 ARHGAP20 ARHGAP31 ARX ATP6V1B1 ATP7B AUTS2 B3GALT2 B3GNT6 C1QTNF12 C1QTNF7 C4BPA CARD14 CATSPERT CCDC74B CCDC78 CCDC85A CCL7 CDH26 CDKL2 CEACAM7 CES4A CFAP206 CFAP45 CHIA CHL1 CHRNA5 CIT CLDN10 CLEC4F CLIC6 CNGA4 COL4A3 COL9A2 CSPG5 CX3CL1 CX3CR1 CXCL6 CYP24A1 CYP2D6 DCDC2 DEGS2 DEPDC1B DLGAP1 DNAH11 DNAJB13 DOK4 DRC12 DTX1 DYNLRB2 EFR3B ELN ENTREP1 ERN2 FADS2 FAM149A FOLR1 FREM2 FRMD4B FSCN2 FXYD1 GATA5 GCLC GFRA3 GGH GGN GGTLC1 GJB1 GPR37 GRIN3B GSTA1 H3C4 HGD HLF HNF1B HOXD1 HP HTR3A HYAL1 INHBB IP6K3 IRX2 KBTBD12 KCNG1 KCNH8 KIF12 KISS1R KLK10 KLKB1 KRT16 LAIR2 LGALS12 LONRF2 LRRC15 LRRC46 LYPD6B MAMDC2 MDH1B MGLL MISP MLXIPL MS4A2 MUC15 MUC16 MUC5B NAPSA NCAPG NCMAP NPAS1 ODAD3 OVGP1 PALM3 PCDHB2 PCP4L1 PCSK9 PHACTR1 PIGR PIMREG PLD4 PLEKHG5 PLLP PLPPR1 PON3 POU5F1 PPP1R3C PPP2R2C PROM2 PRR7 PRRX2 PSCA PTGER2 PTGFR PTPN13 RAP1GAP RCAN2 RNASE1 RNF128 ROBO2 RPS28 RSPH9 S100A1 S100P SAA1 SCG5 SCN8A SCTR SCUBE1 SDK1 SDR16C5 SEMA3E SHISA3 SIGLEC8 SLAMF9 SLC16A11 SLC1A7 SLC33A2 SLC34A3 SLC44A5 SLC47A1 SLC4A3 SLCO4A1 SNAP25 SNCG SPTSSB STEAP2 SULT2B1 SYTL5 TCN1 TEKT2 TF TFF3 THBS4 TLR3 TMEM233 TMEM59L TMPRSS4 TMPRSS6 TNS4 TOX TRIM17 TRIM6 TRNP1 TSPAN1 TUBB3 UBE2C UGT1A6 UGT8 UMODL1 UPB1 VAX2 VSIG1 WNK4 YBX2 ZNF114 ZNF486 ZNF614 ZNF682
Column: peerj-07-7125-s001.docx-2-Gene
Caption: analysis of NTRK2 was obtained from several bioinformatics web resources, which were summarized in **Table S1**  Supplemental figures and tables.Figure S1. A Flow chart of analysis on the roles of NTRK2 in LUAD tumorigenesis.Figure S2. The negative association between the expression of NTRK2 and ERBB2 or MET in LUAD.Table S1: The main bioinformatics tools applied to analyze the role of NTRK2 in LUAD biological processes.Table S2: The methylation values of CpG islands in NTRK2.Table S3: The NTRK2-associated co-DEGs in LUAD.Table S4: The KEGG pathway of NTRK2-associated co-DEGs  Click here for additional data file

Paper: PMC6585899
